Gene lists read by software from the paper's tables and supplementary files (Rummagene). Names were converted to human gene symbols, whatever the organism studied; row order is not kept.

Genes (12): AHNAK, PPP1R7, KIDINS220, RAD9A, NES, EIF3G, ZMYND8, LIG1, EEF1D, NUDC, EPB41L3, EIF5B
Column: PMIC-25-e13980.nxml-TABLE_1-HGNC; PMIC-25-e13980-s001.xlsx-1-HGNC

Genes (129): TXN, GSR, IDH3B, EMC4, LAMTOR2, TFB1M, MRPL37, ZNRD2, EPHX1, HSF1, THY1, PTGR1, CYP4F11, UPP1, DDX24, HDLBP, TRNT1, CSPG4, MRPL17, TUBA4A, FMNL1, UNC13D, GOPC, TRAF1, MISP, CLU, ALDH1B1, ZFP36L1, UQCR10, LAMC1, WARS1, STUB1, YME1L1, BCAM, RAP1B, JUP, PIR, MKI67, KIF20A, SQSTM1, PSAT1, DNM1, KYAT3, CD44, DNMBP, POLE, UHRF1, MLF2, AARS1, TRIML2, PLK1, IKBKG, SDC4, SEPTIN5, ZNF512, CPA4, RRM2, GPX1, TPP1, IFI16, AARSD1, CBS, STEAP3, DTYMK, GLA, RIPOR1, CBX5, BRAP, AKR1C3, CCN1, CD109, DDRGK1, AACS, NQO1, GXYLT1, LCP1, MAP2, RFTN1, UQCRQ, LPIN1, GPC1, PTK7, RPL22L1, RBM19, GPX4, KRT6B, LSS, RUNX1, NCOR2, TPM1, CDCA2, LGALS3BP, VPS37B, CKMT1A, P4HA2, HDHD5, PHC2, HMOX1, PHLDB1, EPS8L2, SRXN1, AXL, ME2, TMED1, PALLD, SLFN5, ASPH, GCLM, GCLC, TNS3, TAGLN, UTRN, RNASEH2B, CRABP2, CBR1, TENM3, MMADHC, COG5, MGST1, TGM2, ERI1, MPST, INTS10, NDUFB9, TXNRD1, TXNL1, FADS2, GNAI1, MRC2
Column: PMIC-25-e13980-s001.xlsx-S2-HGNC

Genes (956): NUSAP1, SPAG1, PDCD4, UBE3A, NME1, WDR20, SON, EIF3G, TMX1, USO1, KMT2A, NUCKS1, BIRC6, RBP1, EXOC7, KLC2, CDC23, CENPU, RAF1, IWS1, LRWD1, WAC, BRAF, SCML2, RMDN3, PARVA, BTAF1, FCHO2, SLIRP, CCND2, MON1B, RBM5, ZC3HC1, UBTF, CCNK, NCOR2, CTR9, UBN2, PHF14, FOXK1, MLF2, CEBPZ, ATN1, NUP93, WDR75, PHC2, CHAF1A, NELFB, BANF1, DOT1L, MLLT10, CDS2, PRCC, NOM1, PHF6, TPR, GIT1, BRAT1, BRD4, TAOK3, HJURP, SZT2, CCNT2, RBM12, FNBP1, PFDN5, XPO4, CHD8, LATS1, NUP88, MAP4, SMG9, NELFE, ACBD5, CIZ1, PKN1, VDAC1, DDX20, ATAD2, CAP1, NUP35, DDHD1, MATR3, CNNM4, MEX3C, BOP1, SRC, CAV2, SAP30, CCNL1, PHC3, GPRC5A, VPS35, RB1, WEE1, AKAP8, PHF3, THOC5, EHBP1, ABCC5, KDM5A, CDK18, HNRNPD, NBN, DTX3L, DDX5, ZEB1, POLR2L, TBX3, XRN2, KIF1A, ESPL1, PPP4R4, CALD1, CDC20, COPB2, DBR1, PAK1, SLK, KMT2B, TARBP2, EP400, MGAT2, DDB2, SCAF8, DDX23, NDRG3, BCAS3, NOLC1, NDE1, RPRD2, GTSE1, PALM3, PPP6R2, BCL9L, HTT, PARP12, RTN3, PRPF3, U2AF2, ATAD5, REPS1, ZMYM3, WRN, UBL7, HUWE1, NPM3, ZC3H4, PEX14, ALG3, DDX51, RBM15, OGFR, BRPF3, BAZ1A, BAP1, BAZ2A, CDK12, MTMR4, MTCL1, PYGO2, UIMC1, NAA30, CCDC6, DGCR8, SLU7, HNRNPF, DDX21, MEPCE, RAD9A, VCL, KIFAP3, KIF4A, EVA1A, TSC2, MAST2, SRRT, SRCAP, KDM2B, MSH6, PML, ATXN2, WWP2, STIM1, UBE2O, SNIP1, MINK1, ABL1, QSER1, PHC1, SOX9, UNG, PALM, PLEC, RCC1, PBRM1, CEP55, RAB12, AP1M1, ESYT2, MCM3AP, MARK2, SRP72, BAG3, BCCIP, ABL2, SYNPO, UFD1, SF3B1, SETD2, WDR59, MAK16, RBM39, CASP2, SPAG5, H1-10, ERF, RBM14, TRAF1, BRD2, MUS81, EFHD2, LBR, NIPBL, RIC8A, CNOT3, TRIP12, CLINT1, MRE11, SCAP, CPSF7, RPAP3, HMGA1, DHX9, DTD1, NOB1, ASAP1, RBM7, RFFL, SYAP1, SIN3A, SLX4, BIN1, SENP7, XPO6, IBTK, LARP4, PUM2, KLC1, POLR3C, SRSF6, SYNRG, SNTB2, ABI2, UTP18, CERS2, STRN3, LAS1L, POLR3G, RUSC2, HACD3, XRCC1, IKBKB, SNX1, UTP3, SURF2, LPIN2, UBA1, CDK9, SRSF1, AMPD2, RRP8, CENPC, ICE1, BMS1, BZW2, VPS4A, AFF4, DKC1, NOP56, HNRNPK, CHEK2, OSBP2, ATG2B, UHRF1, RPTOR, EIF3F, GPN1, RASAL2, HPS5, CCDC88A, SRSF7, LEO1, MAP1A, FLNC, MAP3K20, SLC12A7, FNBP4, RIF1, TRAM1, NAA10, RBM26, RIN1, API5, MPRIP, BACH1, CHEK1, STT3B, MTMR3, SYMPK, CLMN, CIART, EIF2A, ATF2, DCAF6, SENP3, CLN3, STIP1, DNMT1, RABL6, RALY, NAV1, MIA3, PHIP, TRA2A, EPS15, CTDP1, STK10, PHRF1, PALM2AKAP2, CCNY, MYO9B, KAT8, WDR4, STUB1, BRAP, ADD1, SDK2, FOXM1, TCF12, STRAP, LDB1, MIEF1, MDN1, NSD3, NMD3, STAU1, DNM1L, CAP2, G3BP1, EP300, INTS13, DLG5, TRIP10, FMNL1, STIM2, RNH1, PTPN2, POLR3E, TNS3, JPT1, ABCC4, TAF15, EPHA2, NASP, BCL9, APBB2, ANLN, EDC3, MTA1, AFF1, EIF3J, DDX18, BAG6, HDAC2, SRSF3, GNL1, PEA15, CDCA5, PPP6R1, SRSF5, NFIA, NSD1, LASP1, AGFG1, VPS4B, RBM8A, RTN4, PMS2, SRPRA, TMF1, NSRP1, SP100, MED13, ARFGEF1, SUGP1, MORC2, NEMF, TGS1, BRD8, POP1, MIER3, CWC25, LARP6, IRS1, PAK2, BAZ1B, UNK, CDK7, KDM1A, SKA3, UBE4B, PGAM1, CLSPN, IGF2R, TOX4, NAV3, CBX8, ACLY, YAP1, TACC1, CD276, BUD13, RNF20, TOMM34, THOC1, EPC2, CLK1, CLCC1, LAYN, CSTF2, BPTF, SETX, DHX16, HMGA2, PDE5A, PDS5B, CNOT2, GPKOW, PACS1, RRAGC, ETS1, PLCD3, DSN1, KRR1, APC, PATL1, FAS, WIPI2, REEP3, SSH1, SPAG9, WDR48, LARP7, ASH2L, ATF7IP, FLNA, CCNE2, TCEA1, WDHD1, NCBP1, CD2AP, DUS3L, FNIP1, RNF4, RAPH1, ACACA, FXR1, PALLD, HDGF, PSMD1, PSMD2, PAK4, SIK3, NCOA5, LUC7L, PPIG, SRRM2, NKTR, OXSR1, TOE1, EMSY, REXO1, NFIB, SF3A1, MTDH, DOK1, PCGF6, LMNB1, TLE5, RERE, STAG1, WNK1, RRP1B, NEO1, CDC42EP2, LUZP1, PBX2, FRMD6, HSPB1, FOSL2, INTS10, ISL2, MAPT, PRKRA, WDR70, CHD7, WWC1, SAAL1, GCFC2, TPD52L2, LAT, CDC42EP4, TP53BP2, ELF4, RNPC3, NRBF2, EPS8, INF2, MCM4, ITSN2, SH2B3, EEF2, RBMX, MON1A, PCBP2, WDR62, G3BP2, MSL1, ALS2, NUMA1, RAB13, PI4KB, UBR5, TUT4, PCM1, TLE3, DCAF1, RBM25, SRRM1, WBP11, PPP1R12A, PA2G4, AEBP2, U2SURP, MAP1B, LSR, ERCC6, GPRASP2, OSER1, SPEN, TRPT1, RIC1, TOP1, CDC5L, FKBP4, CDC42EP1, RRAS2, PTK2, DCK, CIRSR, EIF3B, MVP, MELK, CDT1, HMOX1, NCK1, LRCH1, RECQL5, TFEB, GIGYF1, SNW1, SP3, RRBP1, SIPA1, TRIM28, MCM3, CDC42BPG, NAB2, ZHX1, TOP2A, TACC2, SSRP1, DAPK1, JADE1, SMG1, SRSF2, KIZ, DENR, NAF1, NOC2L, NSUN2, CEP95, CCAR2, CIC, MADD, PARP1, HNRNPC, SGPP1, TJP2, MAGI1, PCF11, EPN2, CD44, EED, RING1, MECP2, VASP, REEP4, NPM1, AAK1, STK3, ARRB1, GRB10, RBM6, WDR33, LAT2, MEF2D, SDE2, ETV3, BUB1, SRPK2, TJAP1, RIOK2, EAF1, DEK, CHD4, GPHN, TTF2, PKP2, ZCRB1, NDRG1, ZFYVE19, STK4, PEX19, AJUBA, INTS12, SHC1, MTUS1, CHD9, AHCTF1, DDX41, MACF1, SUPT5H, RBP2, SYTL4, CUL4B, ENAH, SUMO1, NOP2, JUND, PCBP1, TCF20, NOL8, LPIN1, RBM34, ZNF22, MTOR, KNOP1, TXLNA, PELP1, TRIO, CDC42BPB, STRBP, PARP2, NT5C3A, GBF1, TPX2, SMC3, TRIM3, COIL, DBF4, KIF15, NOL9, HABP4, SF3B2, ARFGEF2, NUFIP2, ATG9A, ACD, PRR12, NDRG2, HNRNPL, LMO7, RBL1, TOP2B, WIZ, PLCB3, AAGAB, PEAK1, PKP4, DCAF8, UBR4, DDX42, KDM3B, NEDD1, KLF3, MRTFA, MLLT3, LMNB2, HCFC1, GLI3, SPTBN1, HSF1, RAI14, RLF, DHX40, PNISR, GIGYF2, TRMT1, PURB, RBM33, SCLY, CAV1, DFFA, THOC2, NSMCE4A, DOCK7, NKAP, ZYX, ERCC5, EXOC1, NSD2, CHD3, TRIM24, MTA3, ZC3H8, CDC45, CRTC2, FOXO3, C2CD5, PPP4R2, CSTF3, PCNP, PRPF31, LIMA1, RFTN1, WDR55, ADNP, EMD, NOP58, RAB34, CENPA, PLIN3, ZFP91, SP110, CLU, BUB1B, CSDC2, CHD1, BRPF1, RSRC2, UBQLN2, MIER1, GRIP1, PBDC1, MYEF2, CBX1, RUNDC1, ROCK2, MRGBP, WAPL, RCOR1, KDM2A, MTA2, ABI1, SVIL, PDS5A, ABCF1, CLIP1, JUNB, POGZ, GINS4, GSK3B, SUPT6H, AP3B1, OTUD5, TANC2, EME1, NRBP1, DTL, LIN54, MLLT1, TERF1, NFIC, PKD2, SCRIB, TTYH3, TAOK1, PSIP1, FXR2, SCARF2, FOXK2, DDX46, PEBP1, BRCA1, FHOD1, ZMYM2, ZBTB1, DCP1B, TPPP, EDC4, HDAC6, MLH3, COPA, MFAP1, WDR43, HELZ, GFPT1, DCP1A, SCFD1, ZFR, ETV6, HNRNPU, CASP7, EEF1D, NEXN, NCOR1, RUNX1, POLR2A, WDR44, CWC22, KLC4, RBM10, TRA2B, HERC1, FLII, NUDC, SRSF9, SMC4, SCML4, PCIF1, TRIT1, DDX54, MYH9, PARG, RAD18, PWP1, STAU2, PARD6B, MISP, JADE3, SAFB, TANC1, CPSF2, DBNL, MAP1S, RBM19, TACC3, RBM17, SP1, RCOR3, SSH3, NUP98, OTUD4, ESF1, CLK3, EEF1B2, ASF1A, AP3D1, FLCN, MAF1, RBL2, TAF12, SF3A3, CAVIN1, TAF7, RC3H1, CASC3, TMCC1, DDX10, GZF1, BAG4, XPC, OGA, SPECC1L, TAF6, KIF2A, RPP30, SMG6, DOCK5, GSE1, ADAM9, DDX55, MCM2, MED1, AATF, PDCD11, HDAC7, SGTA, KAT7, DIDO1, CBX3, LARP1, ZMYM4, TOM1, NMT2, RSF1, CHERP, RFC1, PARN, NMT1, KTN1, GRWD1, PARD3, DHX57, NRDC, DAXX, ROCK1, RYBP, RBBP6, CRTC3, MDC1, RNPS1, MOV10, HDAC1, PHF10, MYC, RAB8A, PBK, ILF3, SRSF4, TRRAP, IPO8, TFPT, UFL1, OSBP, DDX24, SUDS3, LEMD2, PHAX, CENPB, RRP12, PABPN1, NGDN, KIF23, STX7, MYH10, EI24, SRPK1, TFE3, CHAF1B, NECTIN1, UPF1, SEC62, MPHOSPH10, LMNA, UTP20, PPP6R3, ACAP2, SLTM, ARAF, RBM4, BRIP1, GPAT3, KRI1
Column: PMIC-25-e13980-s001.xlsx-S3-UniProt_ID

Genes (1559): MLH3, FLNA, MSANTD4, RALGPS2, TACC1, PBX2, SLAIN2, PPP6R3, UBE2E3, NSMCE4A, TFE3, PTGES3, SNX1, PWWP2A, ALS2, TBC1D15, CLASRP, ARHGAP17, CBX1, PHF21A, ACLY, SLC20A1, PEBP1, COIL, MOV10, ZNF687, TRIP11, BRIP1, ACIN1, GIGYF2, PIK3C2A, INTS13, CDS2, ACBD5, THRAP3, SCML4, CIART, TNRC18, MCC, ZNF326, SEC61B, WRAP53, EXOC1, NUCKS1, ESYT2, NRDC, INO80B, GTSE1, SSH1, IKBKB, PACSIN3, C1orf174, VPS4A, INF2, LIMA1, ZFR, PWP1, AMPD2, RC3H1, PPP4R4, SCFD1, FTSJ3, CFL2, VPS4B, SH3PXD2A, RSF1, MIOS, NUCLEOLIN, CCDC9B, CTNNA1, CDCA5, DDX55, CIRSR, MARK2, ALKBH5, PHIP, KANSL1, TRAPPC14, SYMPK, EIF2B2, CLCC1, NES, HDAC1, PTK2, NSUN2, ELF4, VPS35, RPRD2, UNC93B1, MAP4K4, LRRFIP1, ZMYM2, FXR2, TSLIG2, MTA2, LSR, RNASEH1, HACD3, RPL30, CLN3, SRSF10, NMT2, ZNF532, FAM234B, LRWD1, PABIR2, TAGLN2, RIC8A, UIMC1, KIF15, SGTA, SYTL4, HNRNPU, EMSY, PARD6G, CDC42EP1, CAST, SLK, ENAH, CRTC2, MAF1, SCAF4, LMO7, MICAL3, MAP1B, PSMD2, RBM39, HTT, WDR62, LMNA, APC, TCF12, ACD, PRRC2B, RBM15, ARL6IP4, AKT1S1, SLC20A2, DIS3L2, RBM4, EI24, SRSF5, ANKRD54, INTS10, UBR4, OXSR1, CLK3, RUNDC1, SENP3, GTF3C2, AMOTL1, C1orf35, TOM1, PMS2, PRPF38A, SUPT5H, MIS18BP1, KDM2A, FLNC, KRR1, NCOR1, VCL, UHRF1, SYNPO, YAP1, USP16, HNRNPK, MORC2, SMN1, CRTC3, KIAA1143, KLC4, SNRNP70, MAGI1, RRAS2, PLEC, CCDC137, CHD8, HDGF, ZRANB2, ATG16L1, ZC3H13, KIF20A, WDR33, CSDC2, DNAJC1, LSM14A, HNRNPC, AFF1, BCLAF1, TBC1D10B, MGAT2, LIMCH1, ZBTB38, MCM4, GTF3C3, DNM1, PTPN2, DPF2, DTD1, MYH10, VPS50, ZBTB10, REEP4, GPATCH8, CENPC, ANLN, DDX23, CNOT3, RBM12B, LBR, MEX3C, EPB41L2, TBC1D2B, NEO1, DDX46, AHNAK, TGS1, KIDINS220, MARCKSL1, AP1M1, DNAJC17, KDM5A, DSN1, SMC3, PGAM1, NASP, RNPEP, TK1, EPRS1, REEP3, MADD, TRA2B, STIM1, POLD3, NPM3, KHDC4, FOXK2, SRRM1, AKAP12, ATG2B, HNRNPA2B1, SNIP1, ZNF639, FNBP4, TERF2IP, RRP9, REPS1, OSER1, PKP4, ARID1B, HSPH1, NFIB, CCDC82, NAV1, EIF4G3, PRPF40B, CLSPN, AP3B1, SIPA1, HNRNPD, TJP1, SACK1G, CCDC86, EIF2B5, ZMYM4, EZHIP, LATS1, STARD3NL, PRRC2C, LEMD2, TFIP11, PEX14, PIMREG, MAP2K2, SRPK1, CHMP2B, ESF1, CEBPZ, SRC, GTF3C4, OSBPL11, ZBTB21, GAPVD1, LARP7, FIP1L1, DBR1, POGZ, NUFIP2, TOX4, HDAC2, ZC3HC1, TMEM40, RAI14, STK4, GSE1, BRCA1, RING1, TRIO, MYBL2, AEBP2, RHBDF2, HDGFL3, GPHN, ARID3A, DNMT3A, TMEM45A, KIF4A, U2SURP, CAMSAP2, SUPT6H, MFAP1, EP300, DNAJC2, BABAM1, NEMF, PAK4, DBN1, ZC3H8, CHD9, NIFK, ZYX, COBLL1, UFD1, CCDC6, NCOA5, RRM2, HDAC6, MYO9B, PRKAB1, CCNYL1, FCHO2, RSL1D1, DNTTIP2, TCOF1, MCM3, RAF1, TOR1AIP1, SIRT1, BAZ1B, CTTN, SIK3, ZC3H14, MKI67, DDX24, SMARCA2, PBRM1, NUSAP1, STARD13, TMCC1, ADAM9, OSBP2, TRAM1, LUZP1, CHAMP1, SLU7, TFPT, RAB3IP, ABI1, RETREG2, ZC3H18, BYSL, HIRIP3, MIDEAS, NSD1, SLC4A1AP, SMARCC1, TRAFD1, RAVER1, TIMELESS, BRD2, SCRIB, ACACA, USP15, ADSL, NKTR, RFC1, H1-2, DPYSL2, BIN1, ATG9A, NUP98, SKA3, GATAD2B, PAK2, OGA, PRP4K, NAA10, RAB34, NOP56, NUP214, DIDO1, ZFP91, TRIM24, RUSC2, DEK, SP100, APBB2, MAP2, NHSL3, BZW2, ARHGEF10, DNMT1, CEP131, YTHDC1, AAK1, RBM19, DENR, SPEN, COPA, GORASP2, FAM169A, EIF3F, ARHGEF2, TCEA1, DDX51, ZNF830, NSMCE3, AKAP8, CNOT12, ICE1, DYNC1LI1, RAB11FIP2, PALLD, ARHGAP21, DENND4A, QSER1, MLLT1, CDC42EP4, TLE5, PFDN5, PHF3, CDT1, NUP93, SORBS3, LARP6, TRIM33, EFHD2, SLC9A1, NCBP3, BAZ1A, CAMK4, PPHLN1, PCIF1, MAP4, DPYSL3, PEA15, EPB41, PBK, RICTOR, MED1, NELFB, DNAJC21, CHD1, DCP1A, UTP20, EIF2B4, SLC16A1, AKAP13, SRSF2, USO1, MLLT3, ZEB1, JADE3, AJUBA, PLCD3, PABPN1, DTX3L, BORCS5, TAOK1, OGFR, CENPA, RRBP1, IRF2BP1, CASP2, PDE5A, LMNB1, CDC5L, SZT2, NEDD4L, CDK7, ARID4B, DDB2, STRBP, PRPF3, THOC1, LEO1, SF3B2, MIA3, ZFC3H1, LIN54, SIPA1L1, ARK2N, PHC1, PRKAR2B, DHX40, TMEM245, RNF113A, PRPF38B, MTA3, CPSF7, NDE1, MAP3K7, GPN1, CCNK, PHLDB2, TAF12, SOWAHC, FOSL2, NCK1, RERE, ERCC6, VASP, MIEF1, UPF1, VPS13B, NUP188, POM121C, RSRC2, PLA2G4A, CDC20, CTPS1, TARBP2, RAD23B, CHRAC1, STRAP, STIM2, RAB11FIP5, ANKRD12, KANSL3, PPIG, HNRNPUL1, PSEN1, TMEM237, SYNRG, BRPF1, BRAF, RAB12, NOP2, NUP155, LASP1, NSRP1, RTN4, MAPK3, OTUD7B, PRKAR2A, TMEM94, PGRMC2, MTA1, FAM177A1, ATP2B1, PEX19, PHC2, PHF6, CPD, GATAD2A, CDC42EP2, PKD2, MAP1A, MRE11, ASMTL, PPAN, MAP7D1, HMOX1, MCM3AP, NACA, CASP7, KPNA3, MIER3, NUMA1, UBN2, RLF, TOPORS, SRSF6, CNNM4, BCAS3, RNF216, AHCTF1, ZDHHC5, CARMIL2, FOXM1, PAK1, SRFBP1, FRA10AC1, HTATSF1, EPS15L1, EHBP1L1, ZNF22, TJAP1, SAFB, SPAG5, MAP3K3, CARMIL1, MYEF2, IFI16, KLC2, SLC39A6, SRSF7, NHERF1, IGF2BP2, PBDC1, EPS15, WBP11, BACH1, SMARCA5, PTDSS2, MTFR1L, ARHGDIA, SMG6, RANBP2, LPIN2, EIF4B, PPP1R7, BSG, DHX9, SAC3D1, ERCC6L, CEP170B, ENTR1, IBTK, SYAP1, ARAF, PARD3, TERF1, PELP1, STAU2, ARRB1, TACC2, CDC23, RANBP10, SEC62, MPRIP, EDC3, MSL3, EIF4EBP1, PHF14, TOMM34, SCML2, CCNE2, DNAJB2, ABI2, KIF2A, PI4K2A, VCPIP1, G3BP2, TOP1, CERS2, SPAG9, GPS1, RALBP1, CEP43, TRMT1, USP42, RECQL5, ZC3H11A, SACK1D, NFIA, KIAA0930, SCAF11, CDK12, SEC16A, GPATCH4, RRP8, RCOR1, WDR75, KRT18, NOC2L, NMD3, CBX8, FOXO3, RRP12, KPNA4, BCL9, PFAS, ISL2, SRPK2, KAT8, MTOR, MGA, ZCCHC8, HELZ, HSPA4, RACGAP1, C2CD5, ETV6, DCAF8, TP53BP1, XPC, YBX1, STUB1, PA2G4, SSRP1, NUFIP1, RBM7, MUS81, PPP1R12A, EVA1A, PRKAA1, BIRC6, EPB41L1, UPF3B, STRN3, PPP2R5E, INPP5F, BANF1, PYGO2, WDHD1, EED, EIF2A, HS1BP3, UNK, NAV3, ABCC1, RB1, ARVCF, CAVIN1, HNRNPL, FBXO28, SCAF8, MLLT10, URI1, STK11IP, RCOR3, MTDH, ZNF462, UTP18, SENP7, FLII, AGFG1, HSF1, RAD18, ZC3H15, PCBP2, EPHA2, NOL8, RPS3, STRIP1, SH3GL1, WAPL, KIF23, ARHGAP1, ATN1, TRA2A, DDX10, NBN, RYBP, SRP72, GPATCH1, SCARF2, RPS6KA1, POLR3E, ERCC5, WRN, PNISR, SLC12A2, SMIM13, MED13, ZNF185, CARHSP1, C9orf78, CLIP1, HDAC7, CWC22, DBF4, RPTOR, KLC1, BRPF3, SAP30, DDX21, NDRG1, PKN1, PLEKHA5, SRSF11, KIF13B, STIP1, DDX20, TRRAP, GBF1, SP1, TMF1, DHX16, RABEP1, MINK1, RABGGTB, SMG9, ATAD5, MON1B, CWC25, ADD1, UBL7, ANKHD1, MAPK1, PHF10, SAP30BP, LUC7L3, ITSN2, CHTF18, UTP14A, SMC4, TMX1, HNRNPF, RBM26, CAP1, WIZ, PPP4R2, SRSF9, PPFIA1, MAPT, TAOK3, RIN1, WNK1, BLOC1S3, CEP170, MAGED2, EXOC7, ZNF652, ZBTB20, GOLGA4, PFKFB2, EP400, ARGLU1, GTPBP1, VDAC1, EAF1, RMDN3, CEP55, SHC1, NIBAN2, SUGP1, PRPF6, RNF20, DAXX, MICALL1, SLX4, CANX, PRKD1, ERRFI1, PLEKHG4, WDR4, ANKS1A, PALM, USP14, BAG6, TRIM16, SLC26A6, ARFGAP1, CSNK1D, ETV3, DSTN, TPX2, RANGAP1, SSH3, ROCK1, PURB, KATNA1, SF1, SF3A3, NUP88, CSTF2, PML, KPNA2, PGRMC1, ABCC4, TRIM56, APIP, MAP3K2, EIF4G2, TOP2A, HNRNPA1, MAP1S, TRIP12, CASKIN2, NOP58, COPB2, USP8, NSD2, ERBIN, KTN1, ARHGAP5, ERF, JUNB, WIPI2, SAP130, PCYT1A, CTNND1, ANP32A, ATAD2, PTPN3, CIT, DDX54, PRKD2, SPINDOC, SUMO1, ASF1A, USP7, BCL11B, UBAP2L, DST, ALG3, CNOT2, KRI1, GRIP1, UBR5, KMT2A, CUL4B, MAGEA1, H1-10, GCFC2, PARP2, SPTAN1, ESPL1, EIF3G, WEE1, ABLIM1, BUB1B, DOCK7, PCGF6, THUMPD1, UTP3, ETS1, DLG5, DLC1, EFTUD2, ABCF1, PATL1, TP53BP2, ATXN2L, EMD, TAF7, CDC42BPG, NELFE, LRCH1, BRD4, ZNF608, ARHGAP35, SIN3A, DGCR8, BAG4, SNAP23, WDR55, SNRNP200, ESS2, CALD1, TSC2, USP11, SETD1A, CENPB, RAB11FIP1, ATP6V0A2, MLF2, PI4KB, ROCK2, FASN, RBL1, NAP1L1, TBC1D25, NME1, IGF2R, SLC39A3, FNDC3A, PALM3, PPFIBP1, TNS1, HMGA1, SH2B3, CGN, EEF1D, RNPS1, TASOR, NAF1, CDC25C, MAST2, XPO4, BRD8, KAT7, DYNC1LI2, SCLY, CIC, SON, TRIM3, TACC3, CSNK1A1, KLF3, CAV2, WDR70, SETX, PLIN3, RBM17, MRGBP, RPP30, FKBP4, TANC1, CHEK1, BCL9L, RAD23A, BRAT1, HCFC1, TBX3, LIG1, ATXN2, ABL1, CDK9, REXO1, PHAX, ZBTB1, USP36, CPSF2, FAM219A, LMNB2, DYNC1H1, ATF7IP, HABP4, RBM14, SEC22B, TNS3, ARHGEF40, NOLC1, DOK1, ARHGAP12, ZNF316, ZDHHC18, INTS12, TLE3, RPS6KC1, PLEKHF1, CLINT1, SOX9, CCDC88A, L3MBTL2, EPC2, EIF2S2, BMS1, HUWE1, MYBBP1A, AFDN, CLK1, SERBP1, DNM1L, NMT1, LARP4B, TOPBP1, ZNF638, GPRASP2, UBA1, ZNF318, STK10, SLIRP, HEATR6, PCM1, GTF3C1, PAXBP1, GNL1, RETREG3, GINS4, DUS3L, CD44, PPP6R2, PCF11, CRYBG3, DNAJB6, AP3D1, MSL1, DDX5, CCNL1, SRSF1, ERC1, TAF6, MIER1, HECTD1, NUP35, MAPK14, TMEM214, ARHGEF11, PLEKHA7, IRF2BPL, TRIT1, PHLDB1, MCRIP1, EEF1B2, MPHOSPH10, FLCN, CHD7, EPS8L2, FAM53C, ANKRD26, SP3, CHERP, ZFP36L1, CLMN, CD2BP2, ZC3H4, FNIP1, RPS6, TRAF1, LUC7L, MISP, FRMD6, HPS5, TRIM25, SRCAP, FAM114A1, PPP2R5D, PDS5A, ZMYM3, WAC, SVIL, SLC4A7, JADE1, RPAP3, SACK1H, RAB8A, CTDP1, BAP1, YJU2, TXLNA, TOE1, PRRC2A, DFFA, SF3A1, API5, EXOSC9, TTYH3, ABRAXAS2, LUC7L2, CFL1, ZMYND8, BCL2L12, RANBP3, PARVA, PRCC, EIF5, TTF2, PRPF31, POLR2A, CCNT2, WDR20, CHD3, THOC2, U2AF2, HSPB1, WDR59, SFN, NIPBL, UNG, ACTL6A, EIF4A3, ADNP, MTUS1, ANKRD13D, FKBP15, DCK, GRIPAP1, FAM171A1, TUT4, NDRG2, RBM8A, NSD3, PDLIM2, ACAP2, ZBTB7A, SRRT, BOP1, DBNL, NEXN, NCAPG, MSH6, SLC39A7, BAZ2A, CTNNB1, RRP1B, SPTBN1, XPO6, HNRNPA3, DENND4C, RAD51AP1, CIBAR1, SRPRA, STK3, WDR44, WTAP, CDC25B, LAYN, TSPYL2, DDX18, SDK2, CIAPIN1, TSC22D4, IRF2BP2, MDC1, PNN, ZNF768, STAU1, LAS1L, SUPT7L, RBBP6, KIF1A, SNTB2, ZNF609, ZFYVE19, H1-4, NAB2, SFSWAP, CDK18, DKC1, MAP3K20, JUND, EIF5B, GARRE1, RAPH1, TPR, SIRT6, AHNAK2, EIF4ENIF1, PARD6B, GLI3, MYO18A, ANKRD17, TBC1D1, UFL1, TRIP10, DCBLD2, HERC1, PDAP1, SART1, WDR48, DAGLB, SF3B1, CCNY, PLCB3, BPTF, MYC, RIOK2, CLNS1A, TBC1D5, SUDS3, ANAPC4, DDX42, STXBP5, ASAP1, PFKP, PACS1, SLC26A2, YBX3, ZNF148, EEF2K, BUD13, HJURP, RBM34, PBXIP1, CAD, MTMR4, RBM10, TPPP, GIGYF1, RPLP1, RNPC3, PLEKHG3, PXN, HMGA2, CAV1, NOL9, RFTN1, POLA2, CD274, MRTFA, PDS5B, G3BP1, RIF1, SAAL1, MICALL2, RANBP1, UBE4B, RBMX, BRAP, GTF2F1, USP10, RALGAPA2, THOC5, PPP2R3A, KIZ, ARFGEF2, KDM2B, KHDRBS1, FBXL20, AAGAB, ATF2, NKAP, FAM174C, RBM5, SORBS1, PSMD1, CLASP2, CDC42BPB, USP39, CCAR2, UBTF, TRPT1, MON1A, EDC4, NRBP1, HSP90AA1, BCCIP, USP34, INCENP, POP1, SURF2, POLR3C, NAA30, TFEB, RPRD1B, MAP4K5, EME1, PHACTR4, NPM1, BAIAP2L1, RAB13, MVD, SRRM2, LIG3, CAP2, RTN3, POLR3G, CSTF3, CHAF1A, DCP1B, EIF4G1, HMGCS1, PIP4K2B, TCF20, FXR1, WDCP, CASC3, LRRFIP2, PSMA3, PKP2, AMBRA1, KANSL2, SMARCAD1, EPN2, RPLP2, TALDO1, PRKRA, HDLBP, CTTNBP2NL, SDE2, EPB41L3, CCND2, STK17A, MATR3, ABL2, CIZ1, KDM1A, SMARCC2, FNBP1, ASH2L, VIM, HDGFL2, EIF3B, XRN2, LARP1, PUM2, MEF2D, PRR12, NMNAT1, NRBF2, SDAD1, XRCC1, PRMT3, NOM1, MTMR3, ANKLE2, MTCL1, RASAL2, TBC1D4, NUP153, TAF15, GRB10, TRIM28, SMG1, FTH1, PDLIM4, SRSF3, UBE3A, ARFGEF1, MAK16, SPG11, PARG, SGPP1, MCM2, MACF1, GSK3B, MDN1, IPO8, GZF1, LPIN1, STX7, PSIP1, SLTM, PARP1, RBL2, RFFL, PDCD4, CDC45, TMPO, GPRC5A, MELK, NCAPH2, SRSF4, CHAF1B, RABL6, PRPF40A, PHRF1, AFF4, RBM33, SCAF1, NGDN, UNC13D, ILF3, OTUD5, SQSTM1, GPKOW, PHC3, ZBTB40, ZNHIT6, SCAP, AATF, KMT2B, KLHDC4, PDCD11, CDCA8, TJP2, CHD4, PCNP, RIC1, GRWD1, PTPN12, WWC1, MAGEA4, UBE2O, ADD3, LDB1, SMARCD2, MPHOSPH8, JPT1, TOP2B, TP53I11, DOT1L, CLASP1, CEP95, SNW1, ZC3HAV1, DAPK1, BAG3, SEC31A, CC2D1A, EML4, FUNDC2, FHOD1, MVP, SLF2, RBM6, SP110, PIKFYVE, WWP2, MECP2, TGFB1I1, FOXK1, OSBP, NFIC, GPATCH2, SMARCA4, SLC38A1, RUNX1, BOD1L1, LAT2, DCAF6, PCBP1, STAG1, PPP6R1, CBX3, NDRG3, TPD52L2, DHX57, RBM12, USP47, ELAC2, NAP1L4, PABIR1, MYH9, MEPCE, RBM25, KNOP1, RAD9A, ZNF106, EHBP1, RALY, TPI1, ZCRB1, STEAP3, PALM2AKAP2, PTPN14, DCAF1, PAFAH1B2, DDX41, ABCC5, TOMM70, RCC1, NOB1, OCIAD1, ARID1A, PEAK1, TANC2, EPS8, USP32, OTUD4, WDR43, SETD2, JMJD1C, CHEK2, CLUH, EIF3J, NEDD1, CTR9, ZHX1, BAIAP2, SSB, PARN, OSBPL10, GFPT1, NECTIN1, SPECC1L, IWS1, IRS1, CD276, LAT, CD2AP, HNRNPUL2, FNBP1L, DTL, FANCD2, GIT1, EEF2, STT3B, CTNNA2, DOCK5, KDM3B, NUDC, SAMHD1, NCOR2, TMEM115, DDHD1, ANP32B, FMNL1, LARP4, EBAG9, NCBP1, BUB1, RRAGC, RNF4
Column: PMIC-25-e13980-s001.xlsx-S3-HGNC

Genes (436): CTTNBP2NL, CENPC, RASAL2, LRWD1, MAP4K4, DNAJB2, TPR, RHBDF2, LSM14A, ARHGAP5, AATF, EEF2, ZNF185, TTF2, MLH3, MAP1A, SRRM2, PALM3, ZNF609, SMC3, SPEN, NOC2L, TCOF1, TBC1D10B, PARN, NDE1, KLC1, TNS1, ZYX, NCBP1, EFHD2, TRRAP, NRBP1, TMEM245, CCDC6, DDX42, RSL1D1, PLEKHG4, CRTC3, SIPA1L1, TRIM28, AHNAK, PPFIBP1, PHF6, RBM34, ETV3, TMEM94, ZNF608, CNOT3, PIK3C2A, ABCF1, PHLDB2, PTPN14, TXLNA, LIMCH1, SETX, RPP30, LMNB1, PRKAB1, FRA10AC1, PRPF6, HABP4, PFDN5, MTA2, CLIP1, WDR20, DOCK7, CIAPIN1, NAV1, ZNF687, MIER1, DYNC1H1, KIF4A, MAP1S, TBC1D5, LIMA1, EIF2B4, PIP4K2B, TP53BP1, PFKP, RBM7, PPP1R12A, GRIPAP1, TTYH3, FBXL20, DBR1, FLNA, BAG6, PDS5B, TAF15, SFN, MTA1, RAD9A, ZC3H11A, HJURP, AMPD2, MAPK14, OXSR1, PPIG, TOM1, UBE3A, SPTBN1, ESPL1, TRIM56, AGFG1, CHD7, ZFR, RPLP2, MEX3C, JUNB, AEBP2, MECP2, INCENP, MGA, CAP1, MORC2, CTTN, CTNNA1, PLEKHG3, ACIN1, SMG1, ARHGEF2, TANC2, U2SURP, CDC42BPG, CALD1, PRKAA1, HNRNPA3, LAT, SLC38A1, FLNC, DIDO1, TSLIG2, PCYT1A, ERC1, NELFE, DHX9, TPX2, MYBBP1A, PKP2, ARK2N, SMG6, RAB11FIP1, ATXN2, EEF2K, CDK18, SMIM13, XRN2, RACGAP1, CEP95, SLC16A1, DNTTIP2, MICALL1, XRCC1, RABGGTB, RFC1, ENAH, EPB41L3, CD274, RTN4, MAP2K2, LARP1, ZMYND8, DYNC1LI1, GIGYF1, TBC1D15, PPP1R7, NUMA1, EHBP1, POLR3C, MAPK1, CNOT12, TJP1, WIPI2, CIC, IBTK, PARD6G, KANSL3, EIF2S2, NUP98, NBN, ADD3, RPLP1, BAG3, MAP3K2, RIC1, AFF4, ZBTB21, LBR, SEC22B, CDC42EP4, SF3A1, NUP153, MAP3K20, RPS6KA1, ALG3, UIMC1, PLEKHA5, MICALL2, CHAMP1, NSD2, MARK2, PCIF1, CDC20, TRIM16, ISL2, CTNNA2, CCDC9B, DOCK5, CSDC2, MYC, ARID1A, TAGLN2, PPP4R2, POLA2, RSRC2, EIF4G2, RAB11FIP2, EDC3, MSL3, PXN, GTSE1, PEX19, PBK, OSBPL11, PRRC2B, CWC25, SH3PXD2A, EMD, NAB2, PALM, GPS1, TLE3, NEDD4L, LARP4, PCM1, HSPA4, HNRNPUL2, EIF4EBP1, SCRIB, TRA2A, SSH1, SP100, LIG1, RBBP6, MAP4, CHD4, URI1, HSPB1, USP10, MTUS1, TRPT1, TMEM237, FNDC3A, KIDINS220, LAT2, EIF3G, WNK1, SOX9, CD2AP, BRIP1, DLG5, UBR5, CDC5L, SLC12A2, DNAJC2, PYGO2, LMO7, EPHA2, KPNA2, KAT7, PDS5A, ATXN2L, CGN, NDRG1, GRB10, SLIRP, ZMYM3, MAP7D1, SDAD1, SGTA, TUT4, TASOR, NOLC1, PNN, SRSF7, FIP1L1, AJUBA, CCDC88A, ARVCF, SON, SP110, RAB3IP, PTK2, SF3B1, MAP1B, MELK, ZNF22, RUSC2, CAD, VPS13B, UBE4B, TMEM214, BAIAP2L1, TPD52L2, CNNM4, SMARCAD1, SLAIN2, PALM2AKAP2, TOR1AIP1, C1orf174, LARP7, ADNP, ZC3H13, CD276, MIDEAS, TK1, BCL9L, BRAT1, LMNA, BABAM1, KIF23, ABL2, MCM4, SLC39A6, ZC3HC1, CEP170, LIN54, ARHGAP1, NUP188, RRBP1, EPB41, REPS1, RNF113A, NCBP3, KATNA1, DBNL, NHSL3, TRAM1, CENPB, TAOK3, RNF20, CRTC2, GSK3B, DOK1, ANLN, CLN3, NUCKS1, MYO9B, RIF1, RANBP2, HNRNPD, NIBAN2, PRRC2C, AFDN, KMT2A, NAP1L4, ERCC6L, EIF4B, WDCP, CDCA8, TOP2A, ATG16L1, PTDSS2, PEA15, H1-4, BCLAF1, NASP, SPECC1L, PPP6R3, HUWE1, FKBP15, ARID3A, NUSAP1, ATAD2, RANBP1, KDM2A, GBF1, MATR3, OSER1, FASN, RPS6, IKBKB, HELZ, PDLIM4, NMD3, CDC42EP2, TANC1, NUFIP2, TBC1D4, TRIP12, EIF5B, MAPK3, RAF1, EEF1D, PAFAH1B2, TMEM40, DST, MDC1, NSD1, TOP2B, ARHGEF40, JMJD1C, SPAG9, NUP214, ABI2, SRRM1, NES, USP36, DPF2, SNAP23, RETREG3, BORCS5, ABLIM1, TERF2IP, CLASP1, PTPN2, LDB1, NUDC, ZBTB10, EPB41L1, APBB2, ERRFI1, NAV3, RANGAP1, NEDD1, RAD23B, SRPK2, GPHN, PIKFYVE, ATF7IP, AKAP12, NDRG2, VIM, SART1, CEP131
Column: PMIC-25-e13980-s001.xlsx-S4-HGNC

Genes (14): FLNB, TANC1, ARMCX3, SLC30A1, UBAP2L, CLIC4, PDCD4, CIAO1, CKB, SLC38A1, PDCL3, PI4K2A, TFRC, DUS2
Column: PMIC-25-e13980-s001.xlsx-S6-HGNC

Paper: PMC12284463
